Paper: PMC9619726
Gene lists read by software from the paper's tables and supplementary files (Rummagene). Names were converted to human gene symbols, whatever the organism studied; row order is not kept.

Column: keac574_supplementary_data.docx-1-Target
Caption: was higher than that of the lowest HC. Further details are provided in the **supplementary methods**  Click here for additional data file
Genes (15): CD8A, CD38, CD19, CD28, CCR7, CD27, CD69, FAS, IL2, CD14, TNF, CD4, PDCD1, NCAM1, B3GAT1

Column: keac574_supplementary_data.docx-2-Target
Caption: was higher than that of the lowest HC. Further details are provided in the **supplementary methods**  Click here for additional data file
Genes (8): TNFRSF4, CD4, CD27, CD69, CD8A, CD19, CD14, TNFRSF9
